Paper: PMC10907304
Source: Rummagene, which extracts columns of genes from supplementary tables. Genes are given as human symbols even where the study used another organism, and not in the table's order.

Column: 41590_2024_1743_MOESM12_ESM.xlsx-ED_Fig_4a-Unnamed_0
Genes (16): CCL3, CXCL1, CCL2, CXCL5, CCL5, IL15, IL5, CXCL2, IL7, CXCL9, IL2, IL9, CCL4, IL6, CXCL10, LIF

Column: 41590_2024_1743_MOESM12_ESM.xlsx-ED_Fig_4b-Unnamed_0; 41590_2024_1743_MOESM12_ESM.xlsx-ED_Fig_4c-Unnamed_0
Genes (6): CCL4, IL6, CCL2, CXCL9, CXCL10, LIF
